Paper: PMC8252845 (part 22 of 57)
Gene lists read by software from the paper's tables and supplementary files (Rummagene). Names were converted to human gene symbols, whatever the organism studied; row order is not kept.

Column: mmc5.xlsx-TotalGO-Unnamed_122
Caption: Multimedia component 5
Genes (454): EFNA3, EGLN3, TP63, TRAPPC2, APC, SERPINB9, SIRT2, FGF8, NCOA3, ULK1, NR4A2, MMP9, MAP2K3, AR, MGST2, MYD88, KREMEN2, TRIM71, MAP3K12, MAPK3, SRSF1, MYC, PAK1, GDNF, THBS1, NOD2, SERPINI1, TCF3, BCL2L10, PRKCE, MAP4K3, YY1, ZBTB4, BSG, TRIM32, CCNE2, ADCY6, SRC, RHOB, FBN1, DYRK1A, TGIF1, IL18, PTPN11, CHD4, XRCC2, GATA6, DNMT3A, HTR2C, FGFR2, TLR2, CAMK2D, IGF1, IL17A, IGFBP3, PTK2B, SLC6A6, STIM1, MEIS1, PLS1, SMAD3, RB1, UBE2I, BCL2, ADAM10, MEOX2, IL10, RAB14, BRCA2, CHUK, AKT1, ATG2B, DLL4, MICA, ROBO1, CLTC, PTPN2, HMGB2, CTNNB1, MPL, DVL1, DGUOK, FXN, ERCC8, SFRP2, EEF2K, SUZ12, ZFP42, AXL, CD8A, L1CAM, RAB13, HSPA4, CASP8, FGF7, IFNB1, INPP5J, PEA15, CEMIP, NFIB, ROS1, APP, ID2, SAMHD1, PDGFRB, PTPN14, ACVR1, ATG7, PBX3, POU4F2, HIF1AN, VEGFA, FBXW7, ZEB1, MORC3, HLA-G, GATA3, TICAM1, IFNAR1, GFRA3, SKP2, APOE, RDH10, PLK1, SGPL1, MAP3K14, BCAR1, CARM1, SMARCC1, ZFP36, SOD3, LGR4, CCNE1, WNT1, HOXA1, COL3A1, FZD3, ROCK1, MYCN, ITGA11, PRKD1, IRAK1, PRKDC, VEGFC, NOTCH3, RUNX1, ITGA5, NOTCH2, PER1, NTRK2, CDH5, DLC1, FGFR1, ING4, MAPK7, CXCL8, FOXO3, PCNA, FOXM1, AKT3, RAB1A, DHX40, DMTF1, IRF7, ABCB11, YES1, PITX1, MAF, DLL1, WEE1, PCGF2, PDCD4, MMP14, IL6, ECM1, POSTN, RHEB, MSC, STC2, EGLN1, EN2, ARID4B, CDC27, SOX9, RBL2, NPTX1, RHOA, ULBP2, PICALM, KLF4, MYB, BMP7, SLIT3, MTA2, AURKB, HOXB5, KDM3A, ATM, TPM1, NBN, ZFYVE9, CA2, BID, CPEB1, CKAP5, DND1, PLAU, ING5, GPM6B, GSK3B, DAB2, DERL1, ANG, JMY, IFNGR1, SMARCD1, KLB, PRKAA1, PCK1, ETS1, FOXA1, TGFB2, RAN, TET1, RAX, TNK2, TRAF7, NCAM1, NTRK3, BRCA1, LAMC2, SIVA1, RELA, ANXA2, FOXP3, G6PC1, TF, IL1B, EGFR, TLR4, CAB39, SMAD4, FOSL1, WNT7A, RCOR1, ACVR1C, NDST1, KAT2B, NMI, LAMP1, LRP6, RAB11FIP1, MEF2D, HDAC4, NOS3, STK11, TNFRSF11A, TOMM20, RORA, CDH1, FZD6, MAOA, GRB2, BCL9, TIAM1, ANK2, S1PR1, TBPL1, NR1H4, SCO2, MYO10, NCSTN, CDK4, FGA, MRE11, RHOC, ABL2, MYO1D, CAMK2G, PATZ1, JUN, ACVR1B, MDM4, CPEB4, SMAD7, MUC1, DUSP10, PPARG, MCAM, NOX4, TREM2, CHEK1, PPM1D, CD151, TGFBR2, KIT, CSF1, PGR, TOPORS, PPP1R10, LEF1, HK2, NR4A3, KMT5A, CD1C, PBX1, KLF15, JAK1, WT1, TRIM68, COL5A3, KDR, RXRA, CCL5, TSG101, STAT6, FOXQ1, TRAF2, MYLIP, ANGPTL1, LIMK1, ABL1, SYK, PAK2, SOX2, ATG4A, PSMG1, FKBP1B, HSPG2, IRS2, EIF2S1, STK4, TFPI, CDH2, TAF10, CXCL12, ITCH, CCDC88A, ACTR2, RAD50, JAZF1, CAV1, SOCS2, LDHA, NR5A2, BCL2L1, PKNOX1, AXIN2, PIK3CA, IGF2, HSPA8, TACSTD2, UBR5, ARID3A, BMPR2, GNAI2, WNT3A, SRSF11, BMP6, CLDN1, ILF2, TGFBR1, CLU, CD274, ITGA6, SLC6A4, CDK2, SETDB1, IL6R, CCNF, CTHRC1, FOXO1, CUL2, RDX, BMAL1, TBK1, SNX19, LEFTY1, EDN1, IMPDH2, WNK1, IQGAP1, AMOT, BIRC5, CNR1, NRP2, PTEN, CD44, RTN4, UBE2A, IRS1, DDAH1, JAK2, KCNH2, PAX6, CCND2, SNAP25, YAP1, ARHGEF2, SMARCA4, ASF1B, BMPR1B, KLF11, NASP, PDGFA, CDC42, TAP1, IRF5, ABCG2, TP73, MMP1, TERF1, MAPK8, NET1, MAP3K8, SPRED1, FOXP1, VHL, ERBB3, CYLD, RAP1B, ATG4B, BTK, RAF1, MYH2, BGLAP, PRP4K, CBLB, BASP1, RAB27A, SPRY2, ELF5, RICTOR, CASR, ACKR3, CRKL, IL13, ERBB2, TUSC2, ENG, DNMT3B, G3BP2, CDC25A, FGFRL1, PRKCZ, SMURF1, SOCS4, NCOR1, PDGFC, JUND, SLC11A2, TERT, TYMS, DAXX

Column: mmc5.xlsx-TotalGO-Unnamed_123
Caption: Multimedia component 5
Genes (442): REST, TGFBR1, MXD1, FOXP3, SGPL1, MEF2A, CBL, ATG7, MYO10, ANK3, CCNT2, CBLB, IGF1, ETS1, ARHGEF2, WEE1, DYRK2, FGFRL1, GCM1, ARL6IP5, CCNA2, CCN1, CAV1, CD40, RAF1, SDCBP, LEF1, RBBP4, SPP1, HIF3A, GRB2, PODXL, NF1, CTNNB1, BCL6, FOXO4, VPS35L, PROX1, WASF3, TCF7, HMGB1, CLU, PDCD10, CDKN1A, PIK3C2A, LHCGR, NLRC5, PATZ1, CDC42, SOX2, BRCA2, APC, TERT, GSK3B, RASA1, MAP3K9, SYK, PKD2, EFNA3, BTRC, CAMK2G, CCNG2, RUNX2, NCOR1, DAPK3, SMAD2, NABP1, TSG101, MBD2, NODAL, SECISBP2, MAP3K10, CDKN2A, AKT2, APP, TP63, STK11, RAPGEF2, MFN2, EPHA5, HSPA8, QKI, TM6SF1, FGFR2, RB1, POU4F2, NR4A3, ACSL1, GRSF1, IMPDH2, KLF2, MAPK3, MEIS1, STK4, HOXB7, DTL, WNT3A, NTRK2, NOD2, NAV3, LIF, GLUL, RAC1, TF, IRS1, PPARA, PAK2, RARB, SIRPA, TBXT, NKIRAS2, ANXA1, EIF3J, TRAK1, TAF10, CKAP5, KRAS, ZAP70, TGFBR2, MAP3K7, RUNX1, EZH2, APOE, PLXNC1, CD93, GATA3, CLOCK, IFNB1, SLC22A3, FMR1, PAX6, PIKFYVE, PRKCD, MTA2, CLTC, FBXW7, BMPR2, DEK, MEN1, CDK4, RAN, IL10, PRKCZ, CREB1, RAB15, DKK2, PTX3, UCP2, SRC, ICOSLG, VAMP2, PPARGC1A, DVL1, IL6, KIT, STAT3, PRKD1, NET1, HMGCR, PKD1, CADM1, ITGA6, LEFTY2, SNCG, PLAG1, NOTCH3, PIM1, KIDINS220, APOB, TAB2, OXTR, PRKDC, RASSF2, HIF1AN, GPD1, VEGFC, BNIP3L, PIK3R3, TLR3, EI24, ATF4, DAB2, TP53, MMP14, CCNT1, PRDM1, SP1, SPHK1, GATA6, TSHZ3, L1CAM, ANGPTL4, KCMF1, BMP6, NDST1, CDK16, ERBB4, MTOR, TFRC, LOXL2, TGFA, ELF4, MYCN, POU2F1, NCKAP1, SOD1, DHX40, HECTD2, NKX3-1, ESRRA, FKBP1B, MDM2, NFATC2IP, IL34, OLR1, CCND2, DOCK7, FASLG, VPS4B, SOCS3, RBL1, HMGB2, BCL2L11, NEFL, NOTCH1, HMGA2, PTEN, ARNT, BMPR1A, EGF, ADAMTS9, KDM4A, MSMO1, MYC, CD274, GDNF, HTR2C, NR5A2, RAP1B, CYLD, TCF4, YES1, EED, KIF23, ILK, NR1I2, HAS2, SMAD7, TCF7L1, ABL1, GLI3, KSR1, FOXA1, EP300, SOD2, MSH6, NCOA3, ZEB2, ADAM9, AGO1, PPM1A, SMAD3, MAP3K8, CXCL10, FZD7, BECN1, HDAC6, WNT1, SPIN1, GSTP1, MMP24, CDH1, TNFRSF12A, JAK2, SNCA, NOTCH2, MEF2D, CDK2AP1, RBL2, CDK6, CAMK2D, RAB12, CCRL2, ESR2, SDC4, POR, PPARG, MYD88, LGALS9, IGF1R, ARID3A, CD8A, RCOR1, E2F3, CPEB3, TET1, FEN1, FLOT2, HNRNPK, FGF7, CD68, TYMS, IDH1, PTPN11, TBXA2R, EDN1, BTK, ZNF513, LRP6, PIAS1, ABL2, PLAUR, MARF1, PDGFRB, RORC, TGIF1, CD24, TNFSF11, DGUOK, ACKR3, SERPINB9, MTSS1, ARHGAP5, STIM1, LIN28A, RHEB, TRIM68, CDK2, CDK19, PLK1, CD1C, CTBP1, RELA, VCAN, PTPN14, NFYC, ITGB3, DDAH1, P4HB, ATM, GPC3, HDAC2, VEGFA, PTGER4, EXOSC2, WNT4, KDR, RHOA, CISH, SH3GL2, GCFC2, ALOX5, SRF, COL1A2, BMP7, WT1, NR2E1, FBN1, SMARCC1, SLC16A1, CASP3, GREM1, MSH2, SNAI1, CSF1, MAGEA2, CCNE2, HNRNPD, RAB14, MECP2, TRIM11, INSIG1, TLR7, AXL, DAPK1, PXDN, ANG, KLF11, BAX, EPAS1, IL13, TNFRSF10B, PTK2, AQP4, MEF2C, SYT1, PCNA, CERS2, ALK, CSF1R, TNIP2, KIF1B, MAP3K5, SOX7, RIN2, TOPORS, PRKAA1, DNMT3B, IL6R, VLDLR, PTK2B, NTF3, BNIP3, ULK1, RFX6, PDGFB, IL1B, FZD5, S1PR1, SOCS2, PIK3CA, EEF2K, GALNT7, PLXNB1, ADAM12, ARPC5, RET, AIP, FGFR1, ACTB, HIF1A, CSNK1A1, CCL5, AKT1, STX16, FBN2, GRB10, RPTOR, FOSL1, CENPF, EGFR, FADD, IGF2, AKT3, IL17A, CLDN10, IL18, BDNF, ROS1, CXCL8, TP73, AR

Column: mmc5.xlsx-TotalGO-Unnamed_124
Caption: Multimedia component 5
Genes (446): PHC2, TBXA2R, CDK4, EDN1, SMAD2, JUN, RET, CCDC88A, RTN4, DAXX, ACVR1, ID1, TLR7, CTNND1, CDKN1A, CAMK2D, NARS1, PIK3CB, PLAG1, KDM6B, OXTR, PSAP, DAB2, LAMP1, MARF1, CDH1, CAPRIN1, NOTCH1, TRAPPC2, MDM2, SMARCA4, TRIM11, LIMK1, NTRK3, IL1B, BRAP, AKT1, CBX4, HDAC6, E2F1, PROP1, ARF4, TERT, PGR, IL6R, CD44, EIF2S1, TSG101, MARCKS, HNF4A, TGFBR1, TGFB3, IL18, DNMT3B, ARL6IP5, IFNAR1, PDGFB, TCF3, SLC1A2, MYL9, RAB5B, PTK2B, JUND, TLR4, COPS6, FOXA1, PIK3CA, ZNF217, LGALS9, CACNB2, ARID1A, ABCA1, PLK1, MAP3K1, KMT5A, NFATC3, IRS1, RHEB, VPS4B, RAC1, PA2G4, FZD7, ADAR, NTRK2, CCNA2, EGF, STC2, NOVA1, CTHRC1, NKX3-1, ING4, EIF4A2, IDH1, RHOA, TAP1, NLRC5, DDIT4, TF, DYRK1A, NFIB, PIK3CD, MMP1, MAP3K8, SMO, TGM2, CASP8, WNT7A, RAB14, ATF3, MEIS1, PRKCB, RAB1B, MYO10, RORA, FGFR3, PDCD4, DDR1, BCL9, ZBTB4, PTEN, XRCC5, TRAF6, SH3PXD2A, FOXQ1, TAB2, SPHK1, GADD45A, TIMP3, FUT8, MAP3K14, MMP9, RNASEL, FOXF2, BACE1, ITGA11, FGF7, BRCA2, SPAG9, DUSP1, PDGFRB, WNK1, MASTL, BMF, PLAU, ERCC8, CDC14A, BSG, ARID3A, SRC, ANXA2, BDNF, CDC7, ESR1, ZBTB11, IGF1, CHUK, GLI3, PITX1, PAPPA, ARID4B, HIPK3, FOSL1, NOD2, PTPRO, LRP6, FMR1, GCFC2, ULK1, TCF7L1, EPHA2, SETDB1, FGF8, AXL, FGB, FGFR2, PLAUR, FGF2, NCSTN, SAP30L, TFF1, LIF, ADAM10, RORC, MEOX2, STAT5A, MTOR, CDK19, RARB, DPYSL2, BIRC5, PROX1, SOCS3, MAPK7, PTK2, FBXW7, FGFRL1, BCAR1, STAT6, BTK, PBX2, FOXM1, JAK2, FRZB, GRSF1, SMAD7, MAFB, RPS6KA4, TGIF1, PRMT5, WNT10A, ARHGEF2, S100A8, SOCS1, IKBKB, ETV1, SPP1, RGS2, CCNB1, BMAL1, HDAC1, BCL2, YY1, MAP3K12, N4BP1, NPNT, UBE2I, VLDLR, SLIT3, ALK, PRDM1, SOX4, BRCA1, UBE2N, CLTC, CIAPIN1, TP53, GPD1, FOXE1, GSK3B, NR1H3, SUFU, CCL5, GALNT7, POSTN, MDM4, KIF1B, VCAN, MMP24, FOXO4, CAPNS1, POMC, FOXC1, TSPAN14, TAF10, KDR, DLC1, KPNA4, SPRY2, BAX, PER1, HMGB1, CYP7B1, CLU, PAX6, MAP3K7, TGFB2, AHR, TIAM1, CDC27, MYADM, PRKCH, FOXO3, LAMC2, EP300, MAF, ANGPTL4, ARHGAP26, IGFBP2, CDK1, CDKN1C, ABL2, RAPGEF2, AURKB, DAPK2, MAGI2, CXCL10, ATG16L1, TREM2, BCL2L2, MECOM, PTPN9, HRAS, IL10, KLF4, ITCH, RHO, IL12A, STAT5B, PPARGC1A, RYR3, CDK2, SMURF1, SNAI3, TCF21, SEMA4D, CCN2, SERPINB5, FADD, ERBB4, KAT2B, APP, ATG4A, MEF2D, PALD1, SERPINB9, PIK3CG, FGG, TNFSF12, SATB1, TFPI, VEGFA, USP13, CCND3, MYC, FCGR2B, CXCR4, LDLR, TNFAIP3, PTGS2, NR4A3, ITGB1, STOML2, ATF4, DUSP2, ASF1B, MTA1, NBN, DKK1, CSF1R, EFNA3, DERL1, SSRP1, ATG7, COL1A2, ABL1, GJA1, SDC4, PRDX1, RAF1, SMARCC1, PRKAR1A, IQGAP1, BCL2L1, HAS2, SREBF1, CAV1, AGO4, INPP5F, PIK3C2A, SP1, KDM2A, LGR4, STK11, MMP14, HIF1A, PDCD10, CDKN2B, PIM1, CXCL5, KDM4A, HDAC2, ROCK1, TRIM32, VIM, TYMS, MAPK8, THBS1, CASP7, ALPK2, NEFL, CREB1, PIK3R1, HNRNPU, HSPG2, CTCF, HSPA8, ZEB2, HDAC4, UBA7, FOXP1, NCOR1, MMP3, TNF, PAK1, DLL1, SNX6, PRKCZ, CD24, MET, ACSL1, EEF2K, CCNE1, BMI1, PRKCE, NTF3, STK4, HMGA1, RB1, DGUOK, ADRB1, DICER1, DOCK7, SFRP2, EPAS1, PPARG, RELA, ITGA6, PPARA, TP73, DTL, DNM1L, TNFRSF10B, CLCN3, BMP6, ZFP42, APOE, NASP, PTPN2, COL4A1, NET1, CARM1, NCKAP1, RAD50, HMGCR, WNT3A, ERBB2, FASLG, SNCA, MEF2C, EGLN3, NCOR2, EGFR, RASGRP1, AXIN2, PAX8, IGFBP3

Column: mmc5.xlsx-TotalGO-Unnamed_125
Caption: Multimedia component 5
Genes (429): TCF21, TRIM68, HMGA2, ANG, IL11, XRCC5, USP14, RDH10, RAB12, FOXE1, TRIM32, MEF2D, COL5A2, AURKB, GRM4, JCHAIN, LLGL1, TNFRSF11A, IFI27, TRAF2, ARFIP1, HOXB8, KIT, PRKDC, FRZB, ENG, KLF4, HDAC2, TAP1, PIEZO1, MSC, USP13, MEF2A, ITGA5, MMP14, BMPR1A, STK11, FZD3, BMP2, CBLB, LGALS9, EIF4A2, RORA, CCN5, RUNX2, TRAF7, GATA6, BCL2L10, PRKCH, IL6, E2F1, CACNA1C, CAV1, BCL2L11, AR, STAT3, ROS1, TLR4, UBE2C, NPAT, SOCS1, HOXA7, MYCN, ERBB2, PTGS2, SMAD4, PDGFRA, GJA1, PGR, KDM6B, MAPK3, GPD1L, ARHGEF2, HMGCR, CAPNS1, RAP2A, APOB, TXNIP, FGG, RCOR1, COL4A1, MAP3K9, CDK2AP1, RET, LATS2, SP1, CASP8, DGUOK, HDAC6, BMP7, ECHS1, IGFBP5, ATXN1, MET, HTR2C, PAK1, NTRK3, POU4F2, PAPPA, SFRP2, METTL3, SETDB1, MAP4K4, CTNND1, POU5F1, MYADM, TET1, GNAI2, EGLN3, THRB, CLOCK, PSIP1, TNFRSF10B, PIK3CA, DAPK2, CAB39, TGFB2, CTCF, PPM1A, ACVR1, IRF7, NCOR1, NOX4, RHOA, CXCR2, PA2G4, VIM, EFNA3, TRAF6, PLXNB1, JUN, CCN1, LPL, OTUD7B, ANXA1, KCNH1, AGTR1, SOX2, BGLAP, SYK, JAK2, SMAD2, MGST2, STMN1, AKT2, MBD2, FANCA, TBXT, CNR1, YWHAG, AXL, S100A8, IRF5, PRKD1, EED, IGF1, ING4, VHL, EGFR, BRMS1, CCND3, ARPC5, LEF1, FOSL1, IL10, GDF5, ARID2, NR4A2, HSPA1B, LHCGR, SPP1, SAMHD1, PAK2, INHBB, ATG9A, CPEB2, KDM2B, HMGA1, SREBF1, GPR137B, SLC6A4, SRF, ULBP2, SRCIN1, EP300, TBXA2R, MAP3K7, CAMK2G, WNT10A, ETS1, DNMT3A, DEFB1, CBX4, INPP4B, SELE, HOXA10, ANK2, SDC4, RUNX1, ATP5F1B, FOXO3, ITCH, SPRY1, NUMB, NTRK2, MAP3K10, PIM1, TBPL1, CUL2, SGPL1, PRKG1, YY1, PRKCE, RAB24, PDCD4, COPS8, JAK3, SIRT2, PAM, CDKN1A, HECW2, FZD7, CBL, BMP6, CASP3, IRS2, ERCC8, ROCK1, GPC3, ATM, FOXC1, IL13RA1, HRAS, CTHRC1, NR0B1, PKIA, PIK3R1, TRAF4, PDGFA, JARID2, PSMD9, NDST1, RYR3, NCOA1, FOXO1, HNF4A, SPAG9, RAB27A, FZD5, HLA-G, MEN1, LZTS1, CREB1, GSK3B, VEGFC, BTG2, CHRM1, TGFB3, MSH3, BECN1, RAC1, CSF1R, DNMT1, BIRC5, SOCS3, HDAC4, GNA13, EIF4G1, TERT, MDM2, BMPR2, TNFAIP3, BTG1, TGFBR2, CSF1, IGF2, PLK1, RXRA, IQGAP1, RAN, OXTR, PAX8, RARB, IFNAR1, TNFRSF12A, SNAP25, NOTCH3, NCAM1, RPL11, CCNE1, CDKN2C, SMAD3, RCAN1, DICER1, VAV3, NOTCH1, PIK3C2B, MAP2K7, SEMA4D, TRAK1, ATG16L1, IRS1, APP, S100A9, ATG7, ZEB1, STOML2, UBE2N, RAP1B, APOE, PADI2, EMSY, YBX1, RB1, PLAG1, PTK2B, REL, BNIP3, FGB, BRCA2, CYC1, NFATC3, ELF4, EPHA2, GRIA2, FBXW7, RAPGEF2, RPS7, CYP7B1, SKP2, CCN2, HIPK1, SLC11A2, CARD11, MICA, FGFR3, JUND, ANGPTL1, TAB3, CYLD, CCL20, TRIM24, AXIN2, FGF2, IRF4, RORC, IL1B, FGFRL1, ERBB3, SND1, MCM2, FOXA1, FGF8, PATZ1, ABL1, MAP3K5, GATA3, IKBKE, SET, PDE4B, CPEB4, NODAL, ATF6, FGFR2, MAP4K3, PDGFB, ANXA2, SRC, IRAK1, NKX3-1, FAS, JUNB, CDC27, RAD21, KAT2B, MAPK7, CAMK2D, PTEN, SNCA, BID, LIN28A, IL13, CCNT2, CD24, LEFTY2, MAP2K1, MAD2L1, JPH2, EZH2, RAB1A, SMURF1, RELA, CDC14A, WNT4, ITGB1, MEIS1, NEDD4L, YAP1, TGFBR1, ABCA1, INPP5F, NCAPG, UHRF1, CDK3, CCNT1, CD44, RECK, TP73, PAX6, TYMS, CEBPB, SLC16A1, CCR6, BASP1, TCEAL1, PDCD10, TSG101, HNRNPU, MAP3K8, PURA, CA2, HPSE, EPAS1, CADM1, SH3GL2, RBL2, FGFR1, JAK1, NOD2

Column: mmc5.xlsx-TotalGO-Unnamed_126
Caption: Multimedia component 5
Genes (438): CCND2, MAPK3, MRE11, BID, KDM6B, STMN1, MYADM, S100A8, CSNK1A1, KLF2, SNCG, TIAM1, LRIG1, XPA, NOD2, MBNL2, ZIC3, CREB5, CENPF, BMP6, EHD2, SPRY2, DYRK1A, ACKR3, NOS3, CAMK2G, ZFPM2, TREM2, PKD2, CSF1, FGF8, PRKCH, ATP5F1B, SMAD3, EGLN3, EP300, MAP3K14, LIN28A, NCOR1, CBL, ARID3A, PDGFB, HNF4G, HIF1AN, ARHGEF2, MAP3K5, CDK19, FANCA, SKP2, DGUOK, SOX7, SMAD4, FBXW7, RAF1, TERT, SYK, AR, NTRK3, TNF, PRKDC, GATA3, GNA13, MYLIP, IL6R, DAB2, WT1, NASP, ABL1, PPARG, KDM3A, FGF7, BECN1, SATB2, BDNF, HOXA10, SMARCC1, KLF4, LIMK1, CREB1, NSD3, ABCA1, NPC1, PIK3R1, ESR2, HSPA4, BCL6, E2F1, CCN2, PDCD4, EDN1, TNFRSF12A, SPAG9, IGF2, RAB23, COTL1, H2AX, CD24, ZEB2, EIF4G1, TRAPPC2, CLU, GAS1, MYC, POMC, ILK, DHX40, PLXNB1, PSMD9, BTK, FEN1, IL17A, CDK2, RET, SATB1, CBLB, PDGFA, FOXO1, TGIF1, KRT5, UBE2I, NCOA1, HDAC9, FKBP5, SELE, HIPK1, AGTR1, GATA6, RAN, ACVR1B, HDGF, DLL1, FOSL1, RTN4, NLK, CRIP2, VAV3, HSPA1B, CDH1, CHD4, WNT10A, IFIT2, EZH2, RECK, ATG16L1, BCL2, PIK3CB, HOXB8, GSK3B, AKT2, VIM, PCNA, EIF4A2, PRKAA1, MYCN, PLAU, MEIS1, GLI3, RAC1, PTCH1, VCAN, MALT1, SOX2, INPP5A, RNF43, TAB2, NID1, TLR4, STAT3, TRAF6, SERPINB5, ITPR1, TF, RRAS2, MET, ATG5, LDLR, ANO1, COL4A1, CA2, HOXB5, OXTR, HTR2C, HAL, CD274, JAG1, ARL2, PIK3CD, PPARA, TBK1, MMP16, MFN2, PDCD10, FOXC1, ERCC2, ESR1, BMPR1A, HDAC4, NCAM1, SERPINI1, TYMS, TP73, CCDC88A, WNT3A, EI24, PLXNC1, TTK, WNT7A, STK11, YY1, FCGR2B, LAMP1, ATF4, VLDLR, SLIT3, SIRPA, ID1, ARID1A, RAB10, EPAS1, ARID2, TGFB2, KLB, RAB14, LEFTY1, SRC, TBC1D14, ANXA1, GJA1, DNM1L, IGFBP2, G6PC1, IL11, NOTCH1, E2F3, FAM177A1, PALD1, RAB12, E2F6, MCM2, RBL2, TGFBR1, PROP1, CASP3, MAP4K3, WNK1, PDHA1, CYP7A1, SIVA1, NTRK2, TGFA, SEMA4D, JAK3, BMP7, CDKN2B, SSRP1, CCNB1, CCNF, ATM, IRF7, PRKCB, PGR, PIAS1, SHC1, NOTCH2, KAT2B, NKX3-1, ATG4C, JUN, VEGFA, FZD3, PHLPP1, ROBO1, MEF2C, MAP2K1, DIO1, DAXX, EGF, MAP3K10, IRS2, FADD, RCOR1, FGF2, CCNT2, SEL1L, NLRC5, SRCIN1, AXL, MAF, SLC7A5, CAV1, APOE, NRAS, CIAPIN1, IL13, DLC1, TSHZ3, POSTN, PKD1, JAZF1, FOXO4, FGFR2, WNT1, AGO1, ATG7, PTK2B, MAP3K12, MAP4K4, WASF3, MSH3, DOCK7, S100A9, TAGLN2, RPS6KA4, NR2E1, CCNG1, MECOM, HNRNPD, KIT, PDGFRB, TLR3, PER1, SIRT6, CUL5, CDC42, SAP30L, CCNA2, ADCY6, EGFR, EED, NFATC3, HPGD, RDX, NRP2, MTOR, RHOA, JAK2, SMAD7, CPEB4, PIM1, MTPN, RNASEL, PDE4B, ADAR, RPTOR, RNF2, TGM2, CXCL10, HSF2, ULK1, NODAL, CISH, HSPG2, STC2, SFPQ, ACSL4, PRKCZ, SOD1, RAPGEF2, ABCB11, LDHA, HTR1B, SH3BGRL, IL1B, IRF1, FGFR1, IL33R, TP53, NBN, PLAUR, FGA, BMF, EEF2K, PRKCE, KDM2B, TP63, CXCL8, TICAM2, ACTG1, IGF1, AGO4, CEBPB, STAT1, PIK3CA, CTNND1, FMOD, SGPL1, SOX6, MICA, INPP5D, POU4F2, BCL11A, ARIH2, IL12A, SKI, SCARB1, BMPR2, BCAR1, ETS1, HNRNPU, TSPAN14, MITF, SUFU, CXCL12, PTEN, GDNF, FKBP1B, DERL1, NCAN, HOXB3, TWIST1, RPL11, USP14, TPM1, TNFAIP3, BAX, ATF3, TLR2, MAPK7, GRB2, CDK4, PCK1, BUB1, CTHRC1, ERBB2, CUL2, AKT1, CPT1A, NR4A3, MEF2D, TNK2, NFIB, CSF1R, JUNB, CYC1, PTGER4, UCP2, SOCS3, RAB5A

Column: mmc5.xlsx-TotalGO-Unnamed_127
Caption: Multimedia component 5
Genes (443): SMAD4, PTK2, SUFU, PRPS1, RDX, BMPR1B, RAB13, SOX2, RAC1, CEBPB, AHR, DERL1, CDH1, HMGA1, PTGER4, GLI3, APP, PAK1, RBFOX2, BMPR1A, CDK3, ANG, STAT1, ARHGEF2, BMP2, TGFBR2, ATG16L1, TBK1, APC, JAG1, EPAS1, PA2G4, BNIP3L, MAPK9, EED, THRB, CCNA1, VAMP2, ARL6IP5, PKIA, CREB1, CSF1R, TERT, FGB, DTL, KCMF1, ARID4B, ATAD2, TGIF1, TGFB2, NET1, RAB1A, ZIC3, TTK, FBN2, IL6, ABCA1, VEGFA, SETD2, NOTCH1, UBE2I, VHL, UCP2, IGF2, CASP3, GPNMB, PXDN, SPHK1, TNFSF12, HIF1AN, ABCB11, APOA5, LIF, IRF2, FOXO1, TCF7L1, AKT2, FSCN1, IGFBP5, DDR1, EGFR, PPM1D, NODAL, PDE4B, CCR1, MSH3, CCNT1, BID, PIK3CB, SRC, FGFR1, SOX7, CTNNB1, NOS3, CCND2, MECOM, BCL2, ENG, IFT88, CAV1, HAS2, POU5F1, HSPG2, MT-CO2, MYD88, PROP1, DGUOK, HIPK3, ROBO1, PRKAR1A, ACLY, BIRC5, CXCR2, FOXA1, PTK2B, EIF2S1, RAB12, FGG, PAK2, PROX1, CTHRC1, LDHA, MEF2C, GPS1, FGFR3, RBBP4, CCN2, PHLPP1, DKK1, ELAVL1, SIRT6, BMP6, PRKACB, PLAG1, CARM1, WNK1, NPC1, RBBP8, SLC2A1, HDAC8, BTK, ANK2, DRD1, DUSP10, MTA1, PRDM1, RPTOR, HTR2C, SYK, GJA1, MEF2D, ANGPTL4, RB1, MAP2K3, SMAD2, SCARB1, DOCK1, HK2, AKT1, RERE, MEOX2, ACVR1, PPIC, TNFRSF12A, MALT1, TRAF2, ETS1, COL4A2, ING1, IKBKE, IL12A, NR1H4, MDM2, HRAS, RAB27A, PIK3CG, HDAC4, VEZT, NTRK2, RAD21, PIK3R3, SEC24D, ZBTB11, RNASEL, TGIF2, PRKDC, LIMK1, RAP1B, PPM1K, IL11, PIK3CA, VPS4B, MAFB, TICAM2, CXCL10, MUC1, LEF1, TFAP2A, TLR3, VAV3, TGM2, PDGFC, EGF, TCF3, HNRNPU, FGA, CNR1, HLA-G, STMN1, RAF1, DICER1, TGFBR1, MAP3K1, BUB1, IL12RB2, ANO1, MAP3K9, USP13, DEFB4B, TP53, ARHGAP5, ADRB1, DAPK1, NEDD4L, SATB2, PRKD1, CTCF, EIF4G1, UBE2N, ID2, PALS1, GPC5, SDCBP, SKI, DNMT3A, GNAI2, ACTB, SKP2, ALOX5, EZH2, BMPR2, TOB2, MXI1, MYB, TACC1, PTPN2, TSG101, TP63, MAP3K7, ZEB1, ADAMTS9, FGF2, MET, JAZF1, CD44, EN2, PRKCD, PPP2R2A, CADM1, FOXC1, DLL4, RTN4, FZD7, S100A8, ATG9A, QKI, NR1I2, EGR2, WNT3A, ATR, NCOR1, MCM3, CCNL1, ERN1, PDCD4, STAT5B, CCNA2, ITCH, CBLB, ABCG2, MEN1, SMAD3, TNFAIP3, ULK1, HMGB1, PHC2, NOX4, DAXX, FOS, JUND, CAMK2D, RFX6, TRIM32, BMF, BTRC, ICOSLG, MYLIP, IRF5, RPL11, ARID1A, RAB15, IL18, TIAM1, HPSE, UBR5, IRS2, MMP16, BRCA1, VEGFC, CCL20, WNT4, FANCA, COPS5, ECM1, HOXB7, LRIF1, EPHA2, STAT3, RGS2, FGFR2, KDM2B, HIF1A, SAPCD2, SOCS6, WT1, KLF13, FOXM1, SPRY2, ZEB2, GNA13, STC2, RELA, SRGAP2, DNM1L, MGMT, AMD1, RARB, ATP5F1B, MEIS1, HOXB5, MEF2A, JAK2, NLRC5, EHD2, SMARCC1, FSTL1, HMGB2, GSK3B, NCAN, SOX9, KLF4, LDLR, PTCH1, SDC1, NOTCH3, CUL2, CEMIP, FAS, POU4F2, TP73, EFNA3, PIM1, TERF1, JAK3, SPRY1, LRP6, RAPGEF2, GATA3, APOE, HOXD8, PRKCH, HNF4A, ITGB1, ERBB2, REST, BCL2L11, SETDB1, MMP3, IGF1R, NR2E1, MCM8, FLOT1, CSF1, KAT2B, BGLAP, FMR1, CDK6, MRE11, S100A9, NCOA1, RCOR1, DEFB4A, NF1, MAP3K8, AXIN2, ITGA9, CBX4, PCK1, PKD1, SERPINI1, CD40, CXCR6, RBL2, TAF10, CAB39, PLAUR, ILK, IRF4, TNFRSF10B, ULBP2, SMAD7, ZNRF3, TCF12, SP1, IRAK1, RORC, PSME3, XRCC5, SFRP2, SLC34A2, JUNB, UBE2C, SLIT3, THBS1, PAX6, FASLG, HNRNPK, PPARGC1A, COL5A1, EEF2K, CDKN2A, CCNT2, HMGCR, DAPK2, CDH2, ROCK1, PPARG, FOXP3, CCNE1, CDC40, DLL1, MSC, RHOB

Column: mmc5.xlsx-TotalGO-Unnamed_128
Caption: Multimedia component 5
Genes (447): ARID4B, SOX2, CCNE1, EGFR, KLF4, HSPA4, ID1, PCDH9, MEOX2, NODAL, DUSP1, SYK, KDM3A, DEFB4A, SHC1, TP53, TNIP2, PTPN2, CXCL2, ASF1B, HMGA2, BIRC5, ITGB3, AMFR, BRCA1, ULK1, TTF1, CD44, CRIM1, DVL1, TF, RBFOX2, RPS7, DRD1, FOXA1, SOX7, SELE, PPM1D, TCF7L1, SMARCC1, S1PR1, POU5F1, KLF13, SSX2IP, SNAP25, PAK2, IGF1R, SIRT2, FGG, ROCK1, DDAH1, TBPL1, CSF1R, IDH1, PHLPP1, TBK1, PAX6, SKP2, CDKN2A, ATG7, IFI27, PCGF2, MAP3K8, RECK, HIF1AN, BID, CISH, LATS2, ADCY6, VEGFC, YY1, ARID1A, HMGB2, ANXA1, ESR1, RXRA, CREG1, EFNA3, HDAC4, NCSTN, S100A9, STMN1, GRB2, RFX6, ADAM10, PROS1, NRAS, CDC25A, BMP1, MAP3K14, SNX6, HMGB1, SCARB1, PSAP, RAB13, BCL2, JUNB, HDAC1, GSK3B, NOTCH2, CYP19A1, ICOSLG, ZFYVE9, MTDH, CDK2, DKK1, STAT5A, ATF4, FOXO4, EYA1, GDF5, ERCC8, TNFAIP3, CNR1, FOXO3, RET, NFYC, MBD2, EDN1, PITX1, ANG, TGFBR1, WNT7A, DUSP2, ROS1, NLRC5, NCOR1, TSG101, WNT3A, STAT6, CHUK, SNCA, PTK2B, SUZ12, MEIS1, ABL2, FGF7, CHD4, FZD5, SLC11A2, PLXNC1, WNT4, PTK2, SOD2, IL18, SMAD7, TIAM1, CLOCK, FKBP1B, TERF1, PAK1, IL6, EPHA2, DEFB4B, CAMK2G, OXTR, SDC1, ADAM9, TNFRSF12A, KMT5A, NOX4, ELOVL1, CXCR4, SOCS3, MYLK, SRC, CSNK1A1, CHEK1, RAB12, USP13, PRDM1, TP63, CD24, PIK3CG, NDST1, SPAG9, SLC1A2, DAB2, WEE1, PRDX1, RASA1, CUL2, MMP14, DGUOK, SMC1A, NR4A3, DNMT3A, TGM2, HDAC6, SIRPA, KDM2B, MMP9, CD274, TNFSF13B, THBS1, PRKCE, BTG1, CTCF, PTP4A3, LEF1, FZD6, TGFB3, PPARG, EGLN1, BCL2L11, CYLD, HOXD8, MYC, PLXNB1, TBC1D14, HMGCR, BSG, NDRG2, PIK3C2A, ATAD2, TICAM2, CBL, DDR1, RAD23B, SUFU, KREMEN2, PRKCD, BACH1, KRT5, PKD1, MAPK3, IFNGR1, LIMK1, FOXM1, CXCL8, ITGA6, RORC, TRIM8, SH3PXD2A, TAF10, HTR2C, PDGFB, CCNT2, PIK3R3, RHOA, PRKCZ, SERPINI1, SMAD3, NOB1, CD40, CARM1, NTF3, VLDLR, PIKFYVE, SERPINB5, PIK3C2B, BDNF, CTNNBIP1, PDLIM7, MAP2K3, CDK4, MAD2L1, ACVR1, UBA7, CXCL10, TICAM1, EIF4A1, STAT3, CDX2, ABCA1, ZEB2, UGT2B15, KAT2B, RAN, MSC, RASAL2, FSCN1, RAD51, LAMC1, SHANK2, SATB1, CDK8, SOX6, LEFTY2, HOXA7, STK4, UBE2A, FOXE1, SLC2A4, LAMP1, SNAI3, BNIP3, NOTCH1, GSTP1, ILK, TRADD, SPRY4, MYCN, MDM4, SFRP2, ICAM1, BMAL1, COL1A2, RARB, HNRNPK, NTN4, RAB11FIP2, DUSP10, TRAF7, HNRNPU, IRAK1, FOXP3, ERBIN, TLR4, NOTCH3, PLAUR, ADRB1, ATG5, FZD3, MEF2D, NR0B1, PCK1, TP73, PRP4K, ACTB, POR, SFPQ, MTAP, NKX3-1, YES1, CTHRC1, LEFTY1, ARF4, CAMK2D, SLC26A3, IL11, RASGRP1, CCNT1, MSH6, TCF7, RORA, PTX3, SOD1, VSIR, PIK3CA, ANAPC16, SCO2, SEMA4D, DOCK7, PRKDC, FOXC1, GATA6, ZIC3, POU4F2, CDK1, MRE11, XRCC5, MAP3K10, BMP6, TMED7, NR3C2, GPNMB, ITPR1, MSMO1, PTCH1, ZEB1, KLF15, CLU, TET3, HOXC13, SETD2, PIK3CD, KDM2A, NPAT, PTGS2, RND3, ATM, PBX3, ESR2, EP300, PDGFRA, RAPGEF2, KLF11, REST, CASP7, PGR, IQGAP1, PCBP2, PLK1, TAB3, WNT1, LIN28A, WT1, ERBB2, CREB1, IL33R, AKT1, EZH2, EGLN3, COL3A1, PTPN14, ENG, SREBF1, JUN, DLC1, PXDN, DET1, HOXB7, AKT3, GADD45A, SNX19, AR, CENPF, CASP8, L1CAM, IGF1, NLN, MAP3K7, APAF1, APP, BMPR1B, KIT, MYH2, GNAI3, BRCA2, EIF2S3, TYMS, IGF2, ASZ1, MAF, EPAS1, GNAI2, UPF2, KDM6B, VPS4B, SMAD2, PAK4, PRKAR1A, STK11, BBC3, PICALM, PTEN, PRDX3, TIMP3, UCP2, SLIT3, NR2E1, JUND, CDKN2B, TLR2, HSPA1B, MAP3K1

Column: mmc5.xlsx-TotalGO-Unnamed_129
Caption: Multimedia component 5
Genes (431): IRS1, HDAC8, ENG, MAP3K14, DNMT3B, THBS1, ARNT, RAC1, TAF10, TRIM24, CXCL2, YY1, RHOBTB1, KDM6B, IRF4, HOXA10, RTN4, DGUOK, BCL6, APC, ABCC2, SIVA1, MECOM, MALT1, ACKR3, MAP3K10, GCFC2, DUSP1, MCM2, CBLB, ARHGAP26, STK11, ZEB2, AQP4, CKAP5, RHOA, EGF, RAF1, ZAP70, SLC6A4, CLCN3, MAP2K3, PTPRF, SPRY2, JAK2, ATG9A, FMR1, ABCB1, CYLD, RBFOX2, BRCA1, MGST2, ALK, LGALS9, HOXA1, STAT6, FZD6, CCNE1, IKBKB, TGFB2, CCDC88A, CSF1, MYL9, CLU, KCNN4, CNR1, ALCAM, PLXNB1, PPIB, JUNB, IGF2, CCL5, SLC6A3, PDCD4, CEBPB, PRKCH, SH3PXD2A, AMOT, AR, IL12A, ACTG1, HNRNPD, MPL, KRAS, MDM2, GPNMB, IFNB1, CCNF, LRP1, MASTL, BCL11A, TLR3, SMAD3, XPA, ECM1, PPM1A, PDE4B, PURA, ACLY, PIKFYVE, PKP4, TIAM1, CARM1, STAT5A, ABL1, RAD51, SREBF1, NID1, AKT2, PLCXD3, TMEM64, CD226, ACTR2, FASLG, TBC1D14, KIDINS220, DRD1, TNFSF11, BSG, NFKBIB, HDAC6, DERL1, NODAL, CXCR2, PTPN1, DAB2, PBX1, PTGS2, TGFB3, CXCL12, MATR3, RBBP4, SOCS2, NLK, ID2, MARCKS, TERT, WNT7A, TIMP2, PKN2, TWIST1, TICAM2, SRC, RUNX1, FSCN1, NFIB, VSNL1, PRKCD, GNAI2, TSHZ3, FRZB, PTGER4, EDN1, PRKD1, AIP, HMGB2, PIAS3, CD24, ARFIP1, RBL2, EHD2, CD274, DR1, ABCA1, SUFU, RPS7, TET2, EPAS1, MEIS1, SRF, ARF4, ERBB3, PAX8, BCAR1, PRP4K, TMED7, CHEK1, XRCC2, SOX2, JUND, FLOT1, POU2F1, LIN28A, BMP7, PDGFC, DKK2, CDK1, ACVR1, RICTOR, HNRNPU, L1CAM, JUN, APOE, NR4A3, CD151, MXD1, PDIA3, CAMK2G, PTPRO, NKX3-1, HMGA1, MAP3K7, WNT4, LGR4, ABCB11, IRAK1, TOMM20, MSI2, PA2G4, DHX40, GJA1, NOTCH1, EP300, PITX1, ZFYVE9, PTEN, HMGCR, DPYD, CD93, CHUK, TCF12, CASR, DAXX, CAMK2D, ARID2, TRAF6, ATF4, TLR2, INSIG1, JAG1, PAK1, CBL, PATZ1, CASP8, PKD2, FGFR1, CARD11, ATP5F1B, WT1, JAK3, TNFSF13, CREG1, CCN2, FAF1, CTCF, CCNT2, SPHK1, CACNA1C, TRPS1, KAT2B, RAB13, PIK3C2A, NAIP, ID1, ETS1, PGR, VEGFA, DNAJC27, HDAC4, ADCY9, DEFB4B, E2F3, MDM4, WEE1, ICAM1, INPP5F, PRKAA1, TACSTD2, LLGL1, BECN1, ECHS1, ARIH2, PPARG, NCOR1, TBC1D9, UBE2N, DVL1, ZBTB4, HOXB8, SLC2A4, KPNA4, ZIC3, HTR1B, FGF2, CCNB1, BCL9, PAX6, MAPK3, ZFP42, PTPN2, PRKG1, CDKN2B, BMPR2, ACSL4, DDIT4, REST, RAB5B, CDKN1A, CDK19, MUC1, KLF13, PIK3R1, SYT1, IQGAP1, CDC42, CBX4, GRB2, NKD1, HIPK3, LAMP1, AKT1, ITGA6, HIF1A, PIM3, PRKCE, NLRC5, SYK, TLR4, FADD, CASP3, PCGF2, PTCH1, DNM1L, TP53, FGB, TNF, NFIA, ROS1, RCOR1, UBQLN1, SMAD2, GRB10, BAP1, APP, NASP, RAPGEF2, FBN1, GDNF, CAV1, KDM2B, ATF3, NOTCH3, SHC1, TBXA2R, LIF, BCL2L10, ELMO2, ATM, PIK3R3, CCL7, FAS, SSRP1, PTX3, PICALM, SIRT6, IRS2, WNT10A, RARB, SAMHD1, RAB1A, KLF11, FOS, DEFB1, PRKDC, GSK3B, LHCGR, PPARGC1A, CBR4, BCL10, SKI, STAT3, MAP4K3, EGFR, ATG7, RAB10, PTTG1, MEN1, MCL1, WWC1, FGFR3, PPP1R10, ESR1, ANAPC16, ANP32A, RORC, CAPRIN1, EGLN3, FGF8, PPM1D, POLD1, EFNA3, RAB12, FCGR2B, COL3A1, CA2, ANXA1, RHO, KIT, TNFRSF10B, IL17RB, ACTB, CDK2AP1, LIMK1, CPEB1, GPD1L, SFPQ, MMP24, POU4F2, RXRA, HPSE, MEOX2, ARHGEF19, ROBO1, TGFBR2, BCL2L11, MED13, HSPA8, IGF2BP2, GATA3, RAD50, PIAS1, CENPF, VIM, WNK1, PDGFRB, TF, EZH2, BAX, CLTC, GATA6, TNFRSF12A

Column: mmc5.xlsx-TotalGO-Unnamed_130
Caption: Multimedia component 5
Genes (435): PHC2, CSF1, AKT2, MECOM, ADAR, SSX2IP, HMGB1, TNFRSF12A, FBN1, AGPAT2, TBXA2R, RERE, MSH3, PRDX3, HOXA10, FZD3, TRIM32, STAT1, SDC1, YY1, LDLR, HMGCR, PPP1R10, JUND, GNAI2, PLAUR, HSPA1B, NCAN, PDE4B, EZH2, SUZ12, EDN1, DAPK2, PIM1, MAP3K10, ITGA9, KAT2B, ROCK1, SLC6A4, BMPR1B, ETS1, LHCGR, FGA, SIAH1, SIX2, TACSTD2, PIK3CG, CCNA2, SMO, SAPCD2, CCL20, REST, NPNT, CXCR2, XRCC5, HDAC2, IKBKB, CCNT2, DVL1, DRD1, ADAM10, TP63, PODXL, CDC7, FGF7, SLC11A2, PCK1, ATM, STAT3, EIF3A, ARL5A, PEBP1, FGG, KIT, IFNGR1, CDH1, JUNB, BMP7, RASSF2, SPRY2, TERF1, HDAC1, ARHGEF2, ERBB2, RPS6KA4, KCNN4, PRKCB, RAPGEF2, RORA, SYK, ESR2, BSG, ZNF513, NKIRAS2, SERPINB9, KCNH2, PRMT5, PRKACB, MALT1, DAXX, APOE, STK11, RTN4, PTPN2, SYCP1, IFI27, ABCC2, BASP1, GRB2, MMP24, PDCD4, FGFR1, CCNE1, TIMP3, SHC1, PIK3CA, RAB14, BCAR1, ACLY, ITGA6, TNFSF10, CDKN1A, FRZB, CCNE2, CAPRIN1, MAF, CRTC1, PROS1, FUT8, BAP1, ERBB4, ERBIN, NR1H3, EED, DDIT4, BNIP3, FOXQ1, MCAM, PIK3R1, POU5F1, TNFRSF10B, STOML2, FZD7, HDAC6, PIEZO1, CNR1, TNFRSF11A, GSTP1, PRKDC, INPP5D, HDAC9, ETV1, LRRFIP1, CDK1, BCL2L11, SLIT3, FOXC1, NODAL, SPHK1, NBN, NOTCH1, TAP1, MPL, TP53, ITGB1, TAF5L, EPHA5, WNT7A, EIF2S1, RAX, GLUL, MAP3K7, KDR, KLF4, SIRT6, FLOT2, PLAG1, ITPR1, NOD2, AKT1, MYC, HTR1B, HOXB8, ABCB11, BTRC, ANG, MMP14, MTOR, PAK2, LGALS9, ABL2, WNT3A, TIMP2, DOCK4, CD276, SMAD7, FOXP3, EPHA2, ERCC2, FBXW7, CEMIP2, LATS2, CDK2, UHRF1, NOS3, EEF2K, DAPK1, CDK19, PIK3CB, H2AX, RORC, DYRK2, MAPK8, UCP2, SFRP2, PKD1, KCNH1, RARB, NPAT, IL17A, RAF1, MSH6, POU4F2, NOTCH2, PTCH1, NR0B1, BMP6, SP1, MSLN, CREG1, BTG2, NMI, MEOX2, CCN1, USP13, PROX1, HIF1A, MAOA, CCND2, DLL1, RAB27A, UBA7, RET, SAP30L, HLA-G, CA2, ABCG2, CXCR4, GLI3, JUN, JAZF1, CCNT1, VAV3, DKK2, EIF2S3, ROS1, E2F3, DAB2, VEGFA, MYO1D, STAT6, CDKN2B, CENPF, NPC1, MET, MEF2C, TAX1BP1, RELA, IGF2, PTEN, MTA2, BCL2, OXTR, PTPN1, SMAD3, AR, FCGR2B, TFEB, CDK6, WNT4, RUNX2, FOSL1, PTTG1, ZNF561, HOXB5, SUFU, ERCC8, BMI1, RHEB, ANGPTL1, SYNCRIP, UBE2C, CDC25A, AKT3, ARID3A, PSME3, EIF4A2, JAG1, LOXL2, PTGS2, PGR, TGFBR2, LRIG1, PTK2, CPEB3, GRIA2, MAP3K5, BMP2, DCUN1D2, ATF6, HDGF, IDH1, FGF2, AURKB, TET2, CRKL, SMARCC1, GSK3B, NFATC3, IL18, CXCL5, BTK, UBE2N, JAK2, E2F2, PRKD1, ATAD2, HDAC4, GATA6, NTRK3, BMPR1A, SRF, EGR2, APAF1, NR1I2, TET1, TRAK1, STC2, PRKCZ, TBK1, CCNA1, CBX4, LAMP1, SATB2, SFPQ, SND1, HTR2C, HMGB2, RHOA, NTRK2, TGFBR1, FGFR2, SPRY1, POMC, LRP6, CDKN2A, CROT, TGIF1, PRKCD, FMR1, DNAJC27, TCF7, CPEB4, RUNX1, P4HB, CARM1, S1PR1, MECP2, CDK4, CRIM1, IL13, ANXA1, CEBPB, PIK3CD, TP73, ACVR1B, RAB18, PDIA3, SDCBP, RNF43, CLOCK, ACTB, ECHS1, IRF4, MCM3, ARNT, TNF, CBL, RHOB, CADM1, TCF3, GJA1, HSPA8, FOXA1, ARID2, HNRNPK, PDLIM5, OTUB1, PPM1D, CDK16, SNCA, CUL5, WWC1, TSHZ3, PPARG, ARID4B, CAV1, ERBB3, PPARGC1A, ACSL1, GDF5, ATG4A, PAM, NOX4, PKN2, PTK2B, BNIP3L, ARL2, AXIN2, SRR, SLC2A4, BDNF, SPP1, PRKCE, GPC5, MAFB, RCOR1, PLXNC1, NRAS, EIF4E, GREM1, RAP1B, POLD1, CTNNB1, PTPRF
